Paper: PMC10933485
Source: Rummagene, which extracts columns of genes from supplementary tables. Genes are given as human symbols even where the study used another organism, and not in the table's order.

Column: 44319_2024_82_MOESM14_ESM.pdf-5-Unnamed_1
Genes (5): EPHB1, EPHA4, GAPDH, PHF6, EPHA7
